Paper: PMC12249828
Gene lists read by software from the paper's tables and supplementary files (Rummagene). Names were converted to human gene symbols, whatever the organism studied; row order is not kept.

Column: ijms-26-06315.nxml-Table_3-Protein
Genes (6): TRIM6, PDE12, SETD2, HSPB1, DDX3X, HSP90AA1

Column: ijms-26-06315.nxml-Table_3-Gene_Symbol
Genes (10): SAMHD1, TRIM6, HSP90AA1, DDX3X, SLFN11, ZCCHC3, SETD2, HSPB1, CLU, PDE12

Column: ijms-26-06315.nxml-Table_5-Protein
Genes (5): RAD50, DDX6, CUL5, TP53, MYC

Column: ijms-26-06315.nxml-Table_5-Gene_Symbol
Genes (7): TP53, CUL5, DDX6, MYC, PPP2R1B, PPP2R2A, RAD50
